Source: Rummagene, which extracts columns of genes from supplementary tables. Genes are given as human symbols even where the study used another organism, and not in the table's order.

Genes (500): ZNF644 SH3GL3 COX7A2 SYT15 DEFB4A NCOA6 DCC NBPF11 CLDN17 PDE4B GCLC TDO2 DYSF IGFBP5 NXPE1 CCDC92 SEC61A1 SEZ6L OARD1 LDB2 PIGT ZNF737 LRRIQ3 CDKL1 NCOA7 PSD3 OXCT1 PDLIM7 SRGAP2 CCAR2 SOX14 FRMD4A RNASE10 RAB44 GPD2 SMYD3 ENTPD3 NRIP1 DEFB103A TMBIM6 PDE4DIP CEP41 NUDCD3 SPATA7 CHMP1B RNF6 MC2R CD180 LRRC8D GCSAM ENTPD4 SH3PXD2A CTDSP2 PGRMC2 ITM2B ARHGEF26 PHF10 SERPINB8 ZNF385B RAP1A LRRK2 CLRN3 HSD11B1 TLR4 ZNF609 ELMO1 TCF4 CMYA5 JMJD7 PKP1 SAMD8 NETO1 TF UBE2W OR4N2 FLG2 CNTN3 RAB27B DNHD1 ZNF705G KRTAP5-10 SKP2 PCCA ZNF595 SSC5D COL6A3 TTC19 TTC22 SGTB ATP9B FAM184A RGPD6 SLITRK6 CNOT12 ABCG4 PRKG1 NDFIP2 DHX32 DNAJB12 SLC25A21 LXN NEK6 ABTB2 DEFA1 SMAD9 CBLB KLF17 RNF182 ZNF787 KLHL3 SLC26A2 SCN10A UBXN2B ELF2 ZNF776 SIM2 NTM INO80C RPL17 ACTR8 PPFIA3 JAZF1 TYW1 OR4M1 LRRC53 DSEL NGLY1 NBPF10 RBP4 SIPA1L1 RB1CC1 GANAB HNRNPK TTC32 CFAP61 HYDIN ZDHHC6 CCNT2 EVA1C CDC20 TLR6 ARHGAP23 ZMYND8 LAIR1 CYP2A6 MEF2C HOXA9 GALNT11 SMCO2 KSR1 LTBP1 MTUS1 HELZ GGT1 CLEC4A AKNA ZDHHC21 TNFRSF19 MTMR14 GIMAP5 TOP1MT MAP9 FN1 FOSL2 DNAJC15 NECTIN1 LRGUK CYB5R3 SEC11C MYL12A ANXA2 MYO5B PTTG1 KIF21B DIRAS1 DSG2 MORC2 SP8 CNTN2 GGTLC2 PTHLH AQP4 RIGI NAP1L1 MUC6 MERTK UBLCP1 ALB TENT5B TBC1D3 TAGLN3 SNX14 FCRLB TBC1D3C KRTAP26-1 PHYHIP DOCK9 ETS1 BPIFA2 RBM33 KCNMA1 UTRN CEMIP2 SERPINB5 GDF6 IL16 ZBTB7C PFKL BNIP2 GDA HTR2A SLCO4A1 MAS1L EPB41L1 IFNA4 DIP2C SON GPRIN2 TNFAIP6 TMEM37 TIMP3 ABCC11 CD109 CFL2 CCDC127 ZFHX3 SYN3 ATP10D DTNA OR4F5 PTGR3 SMAD2 FRG1 PLEKHG7 CREG2 ATPAF1 MRPS5 APOA2 MED24 CHORDC1 YIPF3 MUC12 GRID1 SOST ADK TNFRSF11A CLP1 SYT14 PELI3 BCL2 FAM163B IL17A RASSF9 DEFA1B KLF7 MSTO1 EEPD1 OR1L1 AP3M2 SERPINI2 PON1 ZC3H15 GNG12 ARL15 SEMA6A FBXL17 KCTD10 MED31 CEACAM6 APOBEC4 COL22A1 TXNL4B C1orf50 CNTNAP4 MACF1 SLC26A4 PTPRE RALGDS TYRP1 WDR74 DEFB104A TBC1D3H TNPO1 HIP1R GAA HNRNPU BMP2K IGFBP2 PITPNM2 NRIP3 TMEM79 LSM11 ARHGAP25 GREM1 ANKRD30B ANKRD18B COPS9 PIK3R1 ARAP1 MAP3K7CL CCL7 ECHDC3 CRACDL SSR3 NFASC PPIE MYO10 LRTM1 DEFB106A BTN2A2 CHTOP CRISP2 LARP1 NEDD4L CAB39L AMY1A GPER1 EXOC6 PAN3 ANK3 MAST2 MPP7 PCDHB1 OR4M2 SAXO6 BCLAF1 PTPRR TMEM98 ZNF397 SEMG1 JPH4 RYR2 DDX39B DUSP23 RASAL2 GSN LIPI MBD2 ESR1 HLA-DRB5 PRKN SCGB1C1 STK40 CYTIP SORBS2 WDR55 CD164 SDC4 TRMO GABRA5 RYBP SLC17A8 APP ELF5 ARHGEF5 MAP3K1 BRAF PLAU C21orf91 PWWP2B DEFB103B GALNT1 ANKRD13D LRIF1 SLC12A8 IL1R2 SERPINB3 MYH7 PDK2 TWF2 NELL2 ZNF385A SEMA4G PI4KB KCNJ15 CDH2 FBRS GOLGA7B NMNAT3 SPAG11B ANKRD29 AIDA PRLH CLMN C11orf65 DMRT2 ZNRF3 SPDL1 PSMF1 DEFB107B CFAP95 PSME1 CADPS POFUT2 MIA3 ZNG1E SCGN LCE3A BST1 PFN2 TBC1D14 MRPS22 SH3BP5L SPOCK1 CLUL1 PLEKHA7 MIX23 USP14 PLAAT2 TMEM260 LENG1 CFAP410 CD44 SUCLA2 PMAIP1 ZNF772 LOC102724197 SPATC1L LIFR ZFAND6 TBC1D10A CLDN12 ATRNL1 ADAR DEFB4B NIF3L1 TXNIP ZKSCAN4 ANKRD36 ALDH1A1 KIF5A NT5DC1 AKAP12 USP3 MRPL22 MBD1 REG1B SLC37A1 PIEZO2 PSME3 UBC SAMD13 ECHDC1 MAPT VPS26C DDR2 NOTCH2 CYRIB MYL6 FUOM ANKRD6 SPATS2L YBX3 DDX56 GIMAP1 OR2AG2 CAPZA2 PKD2 YWHAQ TLR3 BLTP1 MC5R CRYZL1 PHF21A SLC24A1 TFIP11 PFKM FBXO10 OXNAD1 CHD2 IKZF3 FABP7 APBB2 CCDC60 KCTD20 CENPW MICAL2 LMO4 NHSL3 MAZ TBPL1 GNB5 MTNAP1 ATP11A TRIM33 HNMT SLC4A8 ST18 RFTN2 RNF149 ERCC6 ZNF230 PHGDH HRG ZNF326 CMC1 RCAN2 CUTA PCBP3 RFPL4A
Column: ppat.1006167.s006.xls-Case1_-3000_3000-Symbol
Caption: KS tissues, we found very few overlapped peaks as shown in Fig 5D and **S1 Dataset**  Identified LANA peaks in two cases of KS tissues and their overlapped peaks.(XLS)  Click here for additional data file

Genes (1041): COQ10A ACSS3 NDUFAF4 SHC3 TPGS2 TSPAN3 PMFBP1 NFE2L1 TRAPPC10 CRYM COPS7B SNRPE CSN3 EIF4G3 ZC3H11D CA6 TNFRSF1B ULK4 GH1 SYT10 EMB TNK2 ACSL1 SDF4 CAPN9 AADACL3 IHO1 PLEKHG7 CDKL1 BATF SPRR4 ISG15 ASB7 CASP7 ME2 D2HGDH STAT6 ABHD18 LCE2B RPN2 PDXK PPP1R37 ALDH1L2 XPNPEP1 MAN2A1 GTPBP1 PDE3A SLAMF8 NXPE3 RNASE8 SNX29 CERS6 STMN3 PIWIL1 CMAS ZNF705B RPL19 DHRS3 EPO NFASC OR10H4 CNOT3 ATAD3C IL25 ACTG2 SLC45A4 SEC23A OXCT1 TRIB1 LRRK2 GM2A RFPL2 CELSR1 GABRB3 LRPPRC UBE3B SLC35C1 JAM2 LRRC53 HSPB8 PHF3 WSB2 NSD2 HTR3D TCTN2 GTF2A1 STARD10 LZTFL1 ARAP3 ZSCAN32 SNX10 NBPF11 EML1 IFNA17 STRBP FGL1 ZBTB3 PYGO2 LDAH GAK FAM47E TUBB6 OR10J5 PLEKHM3 SLC9A4 SYNE2 SEC24D UBE3A CDYL FGD5 MX2 STING1 ABCG1 MYO1F ZNF85 KAT2B C6orf120 CLEC9A ACVRL1 GRAMD4 GREB1 KIF17 HMGN2 CYP4F3 EBF2 CDX2 KCNMB2 OR5T1 CYFIP1 OR5K1 MAPDA MCM5 SIN3B PAX8 HOOK1 SUPT4H1 COL27A1 MCFD2 PLK4 RCCD1 OR4N4 TICAM2 CBLN4 ARL17B ZNF233 VEZF1 ACACB IFIT1B AFAP1L1 OR4K1 DBN1 IL22RA1 PPP6R3 GOLGA6C C3AR1 C12orf57 NR2C2 TRRAP TIAM1 HDLBP LACTB2 AFF4 BHLHA15 RAB3GAP2 TK2 CKMT1A PLCL1 KLK8 MECP2 CDH13 NEK7 HOXD13 LONRF1 GSKIP ACOXL KY GPR12 NBL1 ADGRA2 TUBB2A ADGRB2 GNAL RBPJ DTNB AP2S1 ZNF235 GART NRIP3 TSPAN31 FCN2 ECRG4 SLCO3A1 HELB CSMD3 DHX32 THAP6 TADA1 ANKS6 OLFM3 RILPL1 HMGCS2 CLRN2 LMNA ZNF43 GALNTL6 LOXHD1 IL33R CTNNA1 CP RNASEH2B A1CF MEP1B ESRRA CYP7B1 XXYLT1 SNRNP48 MLXIP SNX33 ABHD5 TCP11 DPF1 CREG1 SCNN1D MAEA YWHAQ SAMD13 ARHGEF5 GALNT13 OR6C76 PDE11A ZNF16 DCT SULT6B1 KCNIP4 PRAMEF6 PHF7 TNFRSF17 HMGN3 CREM BCAN UNC5C ADNP BCCIP FPR2 EIF2AK4 MYH9 PANX1 RNASE6 AHSP TMPRSS9 PAH HS3ST3B1 SPATA7 CDH17 CFLAR NCF1 TTC13 MMUT MANF REEP3 NECTIN3 EIF3K MRPS18A TRDN CD3D FAM43A KDM2B SIL1 ABRAXAS1 HFM1 TES RTL6 IMPDH2 SHANK2 GSN ANKS4B IRF2BP2 ANXA7 MYO5A TLE3 ERICH6 MYBPC1 OR4N2 OR7A5 DNAH9 PNLIPRP2 KCTD10 CRY1 MED1 TRIM64B CABLES1 NBPF20 PIK3R1 METTL9 KAT6A LRRC17 DENND5A DRAM1 CXCL14 TPTE2 AVPR1B RNF126 LRCH3 FREM2 SEMA4G PRSS35 PSMF1 ZMYND11 CHPF2 SPRY1 MAPK10 ACOT8 SNRPN GABRR1 KCTD13 DGKZ POLG2 LCK VAC14 IL36R RPS27A LAMP5 ZIC2 KALRN ATXN2 DDX39B ZNF468 FAM149A DCC LRRTM4 MAP2K1 PRDM15 ASAP1 OR2AP1 BANF2 CFAP410 TTC38 EIF5AL1 MCHR2 DYNC1LI2 NDUFV2 IL21 RHOJ STX3 MYOZ3 CELF1 FXR1 AGPAT3 GPR156 BCAS1 SLC15A4 DELE1 CD72 PPP1R35 ABI3BP PPP2R5D MLIP KRT33A TOR1AIP1 LPAR6 TCHP LAMA4 CAP1 TMEM260 TRHDE USP24 ZNF124 UHMK1 UIMC1 PLIN2 ANKRD18A GRIA1 IMPG1 SLC37A1 ZSCAN21 RNF166 RASIP1 MOB3B EFNA5 TOR1AIP2 BEND5 NEK1 FGF23 MTIF3 KANK4 MIB2 PIH1D2 ZBTB37 PCDHAC2 ESM1 PLAGL1 ARRB1 SH3D19 ST8SIA5 NTN1 POR TRIM3 ADGRV1 RNASE3 BTBD7 TUBA8 GSTP1 ARHGAP18 CD244 TFAP2C COL23A1 ANKRD44 OVCH2 CMA1 PPFIA2 HPX ATG101 CARD8 MEIS1 SPARCL1 SPAG9 ESPN MS4A14 HOXD9 TAGLN2 CD163L1 EIF4EBP2 PCDHB12 HOXB3 PARP10 ESRRG SLC3A2 PANX3 DEFB128 ATP5PO LSAMP MINAR1 OR7C1 KRT2 TSPY8 RGS7BP TCF7L2 MUCL1 CMIP SH3BP5L CLU CAPRIN2 PPP1R14D ATOSA RND2 PMEL MROH8 TMC1 ST6GALNAC4 RORC OR2A4 ARL5A ROBO3 KLKB1 HELLS IL5RA OLAH CYP4F11 DDAH2 CD34 COLQ CLPB ADRA1A MPV17 SLC35B3 CCDC107 TAS2R40 C1orf116 SULT1C2 DENND11 POPDC2 KLHL29 IBTK SYN3 IQCN TREML1 ANXA2 LCLAT1 GOLGA5 SUSD3 AGR2 ITGAV FBXO28 COL6A5 SLC60A1 DST NBAS ZNHIT6 PRG2 STX4 HLCS SNORC TPD52L3 NEU2 SPDYE2 DPP6 SNRNP200 BCAS3 TCF7 TPM4 RPL9 CPO EXTL3 KCNK12 MREG DNPEP TRPC4AP ZNF787 FYN WT1 CD6 TG SEC31A TCP11L1 PTK2 RGPD3 NR5A1 NCOA6 TADA2A LRRC25 GOSR2 AMT GPAT4 KCNS1 PHF21A COL5A3 RABEP1 KLHL27 PDXP TRIM28 SUCNR1 ZNF518B OR10W1 MYO5B AKAP7 RAD51D SEC62 TASP1 RTN1 GUCY1A1 MEF2D LPAR1 SMG6 BCL2L13 NFYC ZFP57 HAT1 SELP PCBP3 RCAN1 ASIC2 GDPD4 THOC3 KCNJ6 NBPF14 CNBD2 TULP3 TAX1BP1 NPR1 PLB1 CRIP2 NRL LACRT NXPE1 SEMA3F NFATC2IP ROBO1 SLC2A2 PLS1 GTF3C3 STK11IP PDE4DIP SCAPER GCSAML ZDHHC16 URB2 APOL1 MDM4 G2E3 PALM2AKAP2 IL20 AOPEP SNX19 AIFM2 GAPT HNRNPUL1 MTMR3 OR4N5 STARD5 SLC25A25 NME6 HIVEP1 LGI2 TUBA4A GPR137B ACAD10 HSD17B7 ARHGEF3 DNAL1 TECRL CARD11 ANKRD46 ERGIC1 SERPINB3 ATXN7 STAMBP PRELID3A ZIM2 PIGV CAPG CEP126 TNK1 PAMR1 VANGL1 HOXB2 REV1 GCNT4 DLX4 WWP2 SCAMP3 PUS7 AMTN PLEKHO2 H2BC26 HHLA2 CKLF HSPG2 IRF1 KMT2A FGD4 PDE4B TOGARAM1 TLR4 SPINT4 CDC5L RFC1 ZNF266 USP40 FOXJ2 AGBL4 OGFOD1 NPHP1 EHD4 EPHA5 ALDH3B2 SERPINI1 EEIG1 CLCA4 CES5A EIF3F GNAZ BAZ2A SPATA46 EIF2B2 TMOD4 TBX22 MS4A6A ARHGAP32 HAS1 ANXA5 GPRC5A TSLP CHN2 TECTB PLEKHS1 RGCC POLR2J2 PRDM11 LAMB3 RASL11B C11orf91 NOL10 TOX2 CRY2 ABCA9 CST9 KNG1 CCDC9 GMNN SERPINB7 HOXA4 RIMS1 NDUFS5 PSTPIP2 AGAP3 VPS13D BMPR1B PHC2 WHRN BCL2L11 ZNF142 MRPS15 IQSEC3 LRRC28 TTYH2 CDIP1 CEP192 RPRM UROS TRIM22 FXYD2 ACSF2 MAPT AK3 GHR FLRT2 CIT ARHGEF35 SERPINA3 RUMY1 PPIL2 WDR4 ADAMTS19 TBCK FAM186B CARD18 HABP2 ALKBH3 CD19 TACC1 XYLT2 ARHGAP28 TOR2A STON1-GTF2A1L GLT8D1 RPS6KA2 CPVL REG3A POLE LEMD2 TWF1 TCHHL1 DNASE2B ALG6 GIT2 POLR2J3 BCL2L14 FETUB GABRP NAPSA C17orf58 TBC1D3F PIRT CLASP1 RPL26 EPHX2 TENT2 CRYBG2 UVRAG USH2A SON ELAVL2 RHO ATG14 SPRTN IFT88 PRMT3 FAM178B OSMR INTS10 ADGRF1 ROGDI ZNF436 DEFB121 SLC2A3 SPMIP4 EPS8L1 ROPN1 OTOF P3H1 HHATL TAC3 MFAP3 BPIFC DOK6 SPECC1L MAML3 RAD21 DAZL ACACA IGLL1 LIG3 CD8A CECR2 SYT16 GPR161 WNT5B FRMD8 CCDC69 IQGAP2 CROCC LRRC4C QRFP NUB1 VWA3B CD300A LAMB4 CHUK KCNAB1 MSMO1 UFD1 NNT NFE2 KRTAP19-3 NGLY1 ST3GAL5 OR52A1 BTBD9 TMCO5A LYPD6B CDH23 DENND1B PDE6H ALS2CL UTP25 ETNPPL ADARB1 AGTPBP1 LIN28B SLC45A1 ZNF532 SMCHD1 RNF215 CFAP53 ARHGEF7 DPT PRPF3 MYO10 CIB4 WWP1 FANCF ZNF669 MTCL1 GAREM2 PSRC1 NAV1 LRRC8D P4HA2 OR9A4 ANK3 SPRR2E LRTM2 ACSM4 EFCAB14 ZNF280D OR2T5 CHRNB1 INSIG2 ZBTB46 ZNF799 IFNA8 FAM151A MRTFB PSMA1 IFT46 AIRE PLA2G4A ZMYM1 CCDC148 ADORA3 CRMP1 MTA2 CARHSP1 TBC1D2B RNF138 LGALS7 HYDIN PCNT OR1S1 PLAT SAE1 OR9G1 GCLC BRINP2 STRN3 PSD4 NDNF PRDM10 CYTH1 PXDN ZDHHC23 LMCD1 CALB1 FLT1 KIF1B DLGAP4 DET1 KLHL32 EHBP1 MAST4 GRK3 RMC1 B3GAT2 MFF ANKRD34A DEFB135 COPG1 COQ8A SPCS2 CYP4F22 THUMPD3 PISD SPATA31E1 CXCL3 GABARAP LRRN2 ADGRG7 MATN3 CAB39L GPER1 AGTR1 FABP12 IKZF4 CXXC5 LRRC43 CORO2B LHX9 WIPF1 SLMAP GCC1 KRTAP9-1 HTR2A IFT74 ATAT1 HNRNPU AMMECR1L SGMS1 UCP1 ADGRA3 MCF2L ZNF77 GOLGA8J SLC35G2 RARB STAM PEMT SLC22A14 DBP KRTAP10-8 CFAP52 MC3R SFXN1 ARPC5 EPSTI1 CAMSAP2 FAM3C CHD9 PPP1R36 RAF1 TBC1D3B ATXN7L1 ALDH16A1 OR6V1 NEDD4L CCNB2 OMG MAN2B1 NCALD MDGA1 ADAM28 USP17L5 TMEM71 MGLL PDE5A NPL TBC1D20 GAS7 ZNF395 CYTIP CASP12 PRKCZ SREBF2 TSPAN14 SLC25A15 PPP1R16B GRM3 COL14A1 RSF1 KCNK16 TNR FHIP1A CDCA2 NRXN3 CSAD PSG11 KRTAP9-2 PRR20D UNC80 CBR1 VARS2 GRHPR RARA SAAL1 ANGPT1 C2 GFI1 C2CD2 DPP10 PIK3AP1 ARHGAP22 CYP46A1 CPM AAGAB MAGOH CHST4 POLDIP3 METAP1 MORC2 STK39 MROH2B ISCA1 TACO1 FCGR2A AGRP SUN1 GTF2H5 IQCH SLC22A17 FOXO3 YEATS2 CDH9 FGF5 MCF2L2 ITGB2 PPP2CB OR4F17 TGM5 AKNAD1 CNTN1 HSP90B1 RHBDD1 PPP1R15A GRIN1 HSPB1 BMP5 DDC STARD3 CCR2 WFDC1 LNX2 PPM1K
Column: ppat.1006167.s006.xls-Case2_-3000_3000-Symbol

Genes (52): OXCT1 HYDIN TMEM260 GCLC TLR4 DHX32 SPATA7 GSN HNRNPU MYO10 DCC PLEKHG7 PDE4DIP NFASC DDX39B MORC2 MYO5B SAMD13 NXPE1 YWHAQ PIK3R1 KCTD10 LRRK2 PSMF1 NBPF11 NRIP3 HTR2A ANK3 OR4N2 NGLY1 SERPINB3 ZNF787 NCOA6 SH3BP5L ARHGEF5 GPER1 PDE4B CDKL1 PHF21A ANXA2 MAPT SON LRRC53 CFAP410 NEDD4L LRRC8D SLC37A1 SYN3 PCBP3 CYTIP CAB39L SEMA4G
Column: ppat.1006167.s006.xls-Overlapped-Symbol

Paper: PMC5291540
